Paper: PMC12183087
Source: Rummagene, which extracts columns of genes from supplementary tables. Genes are given as human symbols even where the study used another organism, and not in the table's order.

Column: 41417_2025_902_MOESM2_ESM.pdf-4-Closest_gene
Genes (27): POLD4, SHTN1, DUSP8, PAK1, STK40, CAPN2, B3GALNT2, MUC5AC, PSAP, RGS2, TNFRSF1A, GABARAPL1, HDAC7, MTMR11, BCL9L, WEE1, KLF6, PTPRF, HES4, CCDC88B, EPHA2, LMNA, S100A2, FOSL1, CCNY, NPAS4, ABCC2

Column: 41417_2025_902_MOESM2_ESM.pdf-6-STAT6; 41417_2025_902_MOESM2_ESM.pdf-6-STAT6_1
Genes (16): TTC9B, UBC, INF2, CNN1, THOC6, SPAG9, ITPRIPL2, PLEK2, NF1, KRT31, RHCG, COTL1, ADNP2, JUND, SLC1A5, GIP

Column: 41417_2025_902_MOESM2_ESM.pdf-40-FTL; 41417_2025_902_MOESM2_ESM.pdf-40-FTL_1
Genes (16): PTPRH, RNF44, YTHDC2, RPL24, RHOQ, TRIM55, AP5S1, CDKN2AIP, INSIG1, TOPAZ1, NRSN2, ATG5, RTN4, ST6GALNAC4, ANXA1, MAFK
